Paper: PMC11664306
Gene lists read by software from the paper's tables and supplementary files (Rummagene). Names were converted to human gene symbols, whatever the organism studied; row order is not kept.

Column: OBY-33-177-s001.xlsx-TableS2-Unnamed_5
Genes (1654): A4GALT, AACS, ABCA3, ABCB1, ABCC4, ABCC8, ABCF2, ABHD16A, ABI2, ABTB2, ACAP2, ACAT1, ACER1, ACKR3, ACP2, ACP7, ACSBG1, ACTL6B, ACTN2, ACTN3, ACTR1B, ADAMTS16, ADAMTS17, ADAMTS7, ADAMTS8, ADAMTSL1, ADAP1, ADARB2, ADCY2, ADCY3, ADCY4, ADCY5, ADCY9, ADCYAP1R1, ADGRA1, ADGRA2, ADGRB1, ADGRB2, ADGRD1, ADPRS, AEBP1, AGAP3, AGMAT, AGRN, AHDC1, AHRR, AIFM2, AIRE, AKAP19, AKR1B15, ALDH1L1, ALG12, ALPI, ALS2CL, ALX3, ALX4, AMFR, AMOTL1, AMOTL2, AMPD1, AMPD3, ANAPC2, ANGEL1, ANGPT4, ANK1, ANKDD1A, ANKFN1, ANKH, ANKRD11, ANKRD23, ANKRD24, ANKRD27, ANKRD34C, ANKRD6, ANKS1B, ANO9, ANOS1, ANPEP, AOPEP, AP3B2, AP5Z1, APBA1, APCDD1, APCDD1L, APOA2, APOA4, APOC1, APOC4, APOE, APOM, AQP6, ARAP1, ARFGEF3, ARHGAP10, ARHGAP21, ARHGAP22, ARHGAP23, ARHGAP27, ARHGAP32, ARHGAP35, ARHGAP45, ARHGEF10, ARHGEF10L, ARHGEF15, ARHGEF16, ARHGEF17, ARHGEF5, ARL10, ARMC2, ARMH4, ARNT2, ARRDC1, ARSI, ART3, ASAP1, ASB18, ASPNAT, ATAD3C, ATAD5, ATG16L2, ATG2A, ATG2B, ATG9B, ATP10A, ATP13A4, ATP2C2, ATP4B, ATP6V0D2, ATP6V1B1, ATP8A2, ATP8B1, ATP9B, ATXN7L2, AVL9, AVPR2, AWAT2, B3GNT3, B4GALT7, B9D2, BAHCC1, BAIAP2L1, BAIAP2L2, BAIAP3, BARHL1, BCAR3, BCL6, BCL6B, BCL7B, BCL9, BCL9L, BEND3, BEND6, BFSP2, BHLHE22, BHLHE23, BMP6, BMS1, BNIP3L, BOP1, BPIFB2, BRSK1, BRSK2, BTBD18, BTNL2, C10orf88, C12orf57, C14orf180, C16orf82, C1QB, C1QL4, C1QTNF12, C1QTNF8, C1orf159, C2CD4C, C3, C6orf15, C6orf47, C8orf74, CA6, CABLES2, CABP4, CACNA1E, CACNG4, CACNG7, CALHM1, CALML3, CALML5, CALML6, CALR, CAMP, CAMSAP1, CAMSAP2, CAMTA1, CAPG, CAPN2, CARD11, CARD14, CARD6, CARMIL2, CARMIL3, CARS2, CATSPER1, CAVIN3, CBS, CBX2, CCDC102A, CCDC125, CCDC154, CCDC172, CCDC174, CCDC184, CCDC185, CCDC33, CCDC40, CCDC57, CCDC71, CCDC85C, CCDC88B, CCDC93, CCKAR, CCL11, CCL24, CCL27, CCN1, CCN2, CCND1, CCR4, CD207, CD226, CD300LB, CD53, CD72, CD81, CD8A, CDADC1, CDC42BPG, CDCP1, CDH4, CDH5, CDHR2, CDHR4, CDIP1, CDK14, CDKN1B, CDT1, CEACAM16, CELF5, CELF6, CELSR1, CELSR2, CELSR3, CENPH, CEP162, CEP164, CERK, CERS4, CES3, CFAP144, CFAP299, CFAP46, CFAP70, CFAP74, CFAP91, CFTR, CGNL1, CHADL, CHCHD5, CHD5, CHL1, CHMP6, CHRM4, CHRNA9, CHRNB2, CHSY1, CHTF18, CIAO3, CIITA, CILP, CIMAP1D, CKAP4, CKMT1A, CLCN6, CLDN11, CLDN16, CLEC3B, CLIC4, CLK2, CLMN, CLPB, CLPTM1L, CLYBL, CMTM2, CNBD2, CNGA2, CNIH2, CNIH3, CNPY1, CNTN2, CNTNAP5, COA6, COA7, COL20A1, COL21A1, COL22A1, COL23A1, COL4A1, COL4A2, COL5A1, COL9A3, COMP, COQ8A, CORO7, COTL1, COX8A, COXFA4L2, CPAP, CPLX1, CPM, CPN1, CPN2, CPNE5, CPSF1, CPXM2, CRACDL, CRAMP1, CRB2, CRHR2, CRISPLD2, CRNN, CRTAC1, CRYAA, CRYBB3, CSF2RB, CSMD1, CSMD2, CSNK1G2, CSNK2B, CST4, CSTB, CTAGE1, CTSF, CTSW, CUEDC1, CUEDC2, CUX2, CXCL2, CYFIP1, CYGB, CYP17A1, CYP2W1, CYP3A4, D2HGDH, DAAM2, DAB1, DAB2IP, DACT2, DAGLA, DAPK1, DAPK3, DCAF4L2, DCC, DCD, DCDC2B, DCHS1, DCUN1D5, DDAH2, DDR1, DDX1, DDX23, DEAF1, DEFB1, DEFB136, DEGS2, DENND2A, DENND5A, DES, DFFB, DGKD, DGKQ, DHH, DHRS11, DHRS7C, DHX8, DIDO1, DIP2C, DIRAS3, DISP2, DISP3, DLEU7, DLG2, DLG5, DLGAP2, DLK1, DLL4, DMRTA2, DMWD, DNAAF5, DNAH10, DNAH11, DNAH17, DNAH3, DNAH7, DNAJB6, DNAJB8, DNAJC6, DNASE1, DNASE1L3, DNLZ, DOCK1, DOCK3, DOK4, DONSON, DOT1L, DPEP2, DPP10, DPP7, DPRX, DPYSL2, DRC11, DRC12, DRC5, DSCAML1, DTD1, DUOXA2, DUSP29, DUSP9, DVL1, DZIP1L, E2F7, ECE1, EDAR, EEF1A2, EEF1AKMT1, EEFSEC, EEPD1, EFHD2, EFR3A, EHD2, EHMT1, EIF3D, EIF4G3, EIPR1, ELF5, ELFN1, ELFN2, ELL, ELMO1, EMP2, EMX1, ENPP7, EP400, EPCAM, EPHA2, EPHB1, EPHB3, EPHB6, EPHX1, ERN1, ESR1, ESYT2, ETS2, EVX1, EXD3, EXOC3L4, EXT1, EYS, EZH1, F10, FAAH2, FAAP20, FADS6, FAH, FAM107B, FAM135B, FAM163A, FAM168A, FAM170B, FAM171A1, FAM171A2, FAM180A, FAM20C, FAM217B, FAM219A, FAM228A, FAM241B, FAM3D, FAP, FASN, FAT1, FAXC, FBF1, FBN3, FBRSL1, FBXL2, FBXL7, FBXO41, FCGBP, FCHSD2, FCRLB, FEM1C, FER1L6, FEZF2, FFAR1, FGD6, FGF18, FGF23, FGF9, FHAD1, FHIP2B, FILIP1, FIZ1, FLOT1, FLT3, FLVCR2, FMN1, FMN2, FNDC4, FOSL1, FOSL2, FOXJ1, FOXK1, FOXN4, FRMD5, FRZB, FSD1, FSTL4, FTHL17, FUCA1, FXYD2, FXYD4, FZR1, GABRB1, GABRD, GABRG3, GABRQ, GAK, GAL3ST2, GALNS, GALNT1, GALNT15, GALNT17, GALNT5, GALNT9, GALNTL6, GALR1, GAS2L2, GAS7, GAST, GATA4, GCM1, GCM2, GCNT4, GDPD5, GEMIN4, GFPT2, GGT1, GIMAP1, GJA1, GJB5, GJC2, GJD4, GK2, GLI2, GLI3, GLIS1, GLIS3, GLS, GLTP, GMDS, GMIP, GML, GNA11, GNG7, GNL1, GNL3L, GPC1, GPC6, GPIHBP1, GPR142, GPR152, GPR153, GPR158, GPR179, GPR37L1, GPR4, GPR45, GPR61, GPT, GRAMD1B, GRAMD2A, GRAMD4, GRB10, GREB1, GRHL1, GRID2, GRID2IP, GRIK3, GRIK5, GRIN2B, GRIN2C, GRIP1, GRIP2, GRK5, GRM4, GRTP1, GSTO1, GTF2H4, GTF3C1, GUCA2A, GUCA2B, GUCY1A2, GUCY2D, GUSB, HABP4, HAPLN3, HBEGF, HCN1, HCN4, HCRT, HCRTR1, HDAC4, HEMK1, HERC2, HERC5, HES2, HESX1, HEXD, HGFAC, HGS, HHLA1, HIP1R, HIPK4, HK3, HKDC1, HLA-DOA, HLA-DPB1, HLA-DQB2, HMGB1, HMGN4, HNF1A, HNRNPH1, HOXB1, HOXB3, HOXD9, HSPA12A, HSPA1L, HSPG2, HTR1F, HTR6, HUNK, HYAL2, ID3, IDI1, IDO2, IER3, IFT140, IFT38, IGDCC3, IGFBP4, IGFBP5, IGFLR1, IGSF21, IGSF9B, IHH, IL16, IL17D, IL17REL, IL3, IL34, IL40, ING5, INHBB, INPP5A, INSYN1, INTS1, INTS11, IQCK, IQSEC1, IRAK2, IRF1, IRS1, IRX5, ISM1, ITFG1, ITGA11, ITGA2B, ITGA7, ITGB3, ITIH3, ITPR3, JAKMIP1, JAKMIP3, JAZF1, JCAD, JPH3, KANK4, KAT6B, KATNIP, KCNG1, KCNG4, KCNIP1, KCNIP3, KCNJ10, KCNJ12, KCNJ14, KCNK3, KCNK4, KCNK5, KCNN2, KCNT1, KCP, KDM4A, KDM4B, KHDC1L, KIAA0513, KIAA0930, KIAA1217, KIDINS220, KIF12, KIF1C, KIF26B, KIF5C, KIF7, KL, KLC3, KLF11, KLF17, KLHDC4, KLHDC7A, KLHDC8A, KLHDC8B, KLHL14, KLHL17, KLHL24, KLHL25, KLHL26, KLHL29, KLHL30, KLK1, KNDC1, KPNA3, KPNA4, KRABD5, KRT23, KRT34, KRT7, KRT71, KRT73, KRT74, KRT76, KRT85, KRTAP1-5, KRTAP5-9, KRTAP9-2, KSR1, KY, LAD1, LAG3, LAMA5, LAMTOR5, LARGE2, LARP1B, LATS2, LAYN, LCN15, LCP1, LCT, LDLRAD3, LDLRAP1, LGALS3BP, LGI1, LGI2, LHFPL3, LHX1, LHX3, LHX5, LIAT1, LILRB1, LIPH, LIX1, LLGL1, LMBR1L, LMF1, LMNB2, LMNTD2, LMO7, LMTK1, LOXHD1, LOXL2, LPAR2, LPAR3, LPCAT1, LPIN1, LPIN3, LRATD1, LRFN2, LRFN3, LRIT1, LRP1, LRP5, LRPAP1, LRRC4C, LRRC7, LRRC71, LRRC73, LRRC8C, LRRC8E, LRRK1, LSM12, LTBP2, LY6D, LY6G5C, LY6G6C, LZTS1, MACROD1, MAP2, MAP2K6, MAP3K11, MAP3K14, MAP3K6, MAP3K7CL, MAPK15, MARCHF6, MARCHF9, MAST1, MAST3, MATCAP2, MB21D2, MC1R, MCF2L, MCF2L2, MCOLN3, MCPH1, MCRIP2, MDGA2, MECOM, MED30, MEGF10, MEGF11, MEGF6, METRN, METTL6, MFAP5, MGMT, MIDN, MINDY4, MLIP, MLLT6, MMEL1, MMP11, MMP13, MMP17, MMP25, MMP28, MMP3, MOGAT2, MORN1, MPL, MRAS, MRPL38, MRPS18A, MRPS9, MRTFA, MSANTD1, MSGN1, MSX1, MTCL1, MTERF1, MTHFD1L, MTMR7, MTSS2, MTURN, MTUS2, MUC21, MUC5B, MUC6, MUCL3, MUSTN1, MVD, MXRA8, MYBPH, MYH6, MYH7, MYL7, MYO10, MYO15A, MYO15B, MYO18B, MYO1F, MYO7B, MYOM2, MYT1, MYT1L, NAALADL2, NADK, NADSYN1, NALF1, NANOS3, NAP1L4, NAV1, NAXD, NCKAP1L, NDUFB8, NDUFS7, NECAB1, NEDD9, NELFA, NES, NEU1, NEURL1B, NEURL3, NEUROD2, NEUROG1, NEXN, NGB, NGF, NGFR, NHLRC4, NISCH, NIT2, NKAIN1, NKAIN4, NKD1, NLGN2, NLRC3, NMRK2, NMUR1, NOC2L, NOS3, NOTCH1, NOTCH3, NOTCH4, NPHP4, NPHS2, NPR1, NPS, NPSR1, NPTX1, NR1H4, NR2F1, NR5A1, NRBP2, NRROS, NT5DC3, NTM, NTN1, NTN3, NTN4, NTNG2, NTRK1, NTSR1, NUDT11, NUDT14, NUP210, NUP214, NUP93, NXN, NXNL1, NYAP1, NYX, OAF, OBSCN, OBSL1, OCA2, OCM, ODAD1, ODAD4, OLFM1, OLFM2, OLFML2B, OMA1, OPTC, OR10A2, OR10P1, OR10Z1, OR11A1, OR13A1, OR13C3, OR1D2, OR1Q1, OR2G2, OR2H1, OR2M5, OR3A1, OR51D1, OR52A1, OR52B2, OR52J3, OR52K1, OR6C65, OR8G1, OR8H1, OSBP2, OTOF, OTOL1, OTOS, OTULINL, OVOL1, PACSIN3, PADI1, PAGE3, PALD1, PALM3, PALMD, PANX3, PAPSS1, PARD3, PAWR, PAX5, PBLD, PBX1, PCARE, PCBP1, PCDH1, PCDH17, PCDH20, PCGF1, PCGF3, PCK1, PCNX2, PCNX3, PCOLCE, PDCD1, PDCL2, PDE4D, PDIA4, PDK2, PDSS2, PDYN, PDZD2, PDZD4, PDZD7, PDZRN4, PEBP4, PER1, PERM1, PEX14, PFKFB4, PGCKA1, PGLYRP2, PGLYRP4, PGM2L1, PGS1, PHACTR1, PHAX, PHETA1, PHLDB1, PHLDB2, PIEZO1, PIGU, PIK3C2B, PIK3C2G, PIN1, PIP4K2A, PIP5KL1, PISD, PITPNM2, PIWIL1, PKHD1, PKN1, PKNOX2, PKP3, PLA2G2F, PLA2G4A, PLAAT1, PLCD1, PLCG2, PLCH2, PLD2, PLEKHA6, PLEKHG1, PLEKHH2, PLEKHM2, PLEKHM3, PLEKHS1, PLET1, PLOD1, PLPP4, PLPP7, PLXNA1, PLXNA2, PLXNB2, PLXND1, PMF1, PNLIPRP1, PNLIPRP3, PODN, POLE, POLR2E, POLR3E, POMGNT2, PON1, POR, POTEF, POU2AF2, POU2AF3, POU2F3, POU5F1, PPDPFL, PPFIBP2, PPL, PPM1H, PPP1R16A, PPP1R16B, PPP1R2, PPP2R2C, PPY, PRAG1, PRCD, PREB, PRICKLE1, PRKACA, PRKAG2, PRKAG3, PRKCA, PRMT8, PRODH, PROKR2, PRRT4, PRRX2, PRSS55, PSCA, PSD3, PSG2, PSMB3, PSORS1C1, PTCRA, PTGDR2, PTGDS, PTGIS, PTPN21, PTPN22, PTPRG, PUSL1, PXDN, PYGO1, PYY, QTGAL, RAB42, RAD51B, RADIL, RAI1, RANBP17, RAPGEFL1, RASA3, RASAL1, RASAL3, RASGEF1A, RASGEF1B, RASSF4, RBFOX3, RBM20, RBSN, RCBTB2, RECK, RFLNA, RGS14, RGS17, RGS22, RHEBL1, RHOB, RHPN1, RIMBP2, RIN3, RING1, RIOK1, RIPK4, RMND5B, RNASE10, RNASE13, RNASE8, RNF126, RNF183, RNF187, RNF213, RNF4, ROBO2, ROBO3, ROM1, ROR2, RORA, RP1L1, RPGRIP1, RPH3AL, RPL5, RPRM, RPS6KA2, RRAGD, RRAS, RSAD1, RSPH9, RTCB, RTN4R, RTN4RL1, RTN4RL2, RUBCNL, RUNX3, RXRB, RYR2, RYR3, S100A3, S1PR2, SACK1F, SACK1H, SACS, SAMD11, SAMD12, SAP25, SAP30BP, SBF2, SBK1, SBSPON, SCAMP4, SCAND3, SCFD2, SCGB1D1, SCGN, SCN4A, SCN9A, SCRT2, SCTR, SDC3, SDCCAG8, SDF2L1, SDK1, SDK2, SEL1L, SELENOK, SEMA3F, SENP5, SEPTIN11, SERINC2, SERPINB13, SERTM1, SESN2, SETD1A, SFMBT2, SFTA2, SFXN5, SGIP1, SH2B3, SH3BP4, SH3PXD2A, SH3PXD2B, SH3RF1, SH3RF3, SHANK2, SHANK3, SHB, SHISA6, SHISA9, SHROOM3, SIDT2, SIM1, SIN3B, SIPA1L3, SIX2, SKI, SLC12A7, SLC12A8, SLC15A1, SLC16A13, SLC1A6, SLC1A7, SLC22A9, SLC25A43, SLC25A47, SLC26A3, SLC27A5, SLC28A1, SLC28A2, SLC2A7, SLC34A3, SLC35F3, SLC36A4, SLC37A1, SLC39A3, SLC39A4, SLC41A3, SLC43A1, SLC44A4, SLC45A1, SLC45A3, SLC46A1, SLC49A3, SLC4A11, SLC4A2, SLC4A9, SLC51B, SLC52A3, SLC5A1, SLC5A5, SLC67A2, SLC6A1, SLC6A17, SLC6A18, SLC6A19, SLC6A7, SLC7A14, SLC7A5, SLC9A1, SLC9A3, SLC9A4, SLC9D1, SLCO2A1, SLIT1, SLIT3, SLX4IP, SMARCC1, SMARCE1, SMIM11, SMPD3, SMPDL3B, SMTNL1, SNCAIP, SND1, SNED1, SNRNP70, SNTG2, SNX19, SNX29, SNX33, SOBP, SOFU1, SORBS2, SORCS2, SORCS3, SOS1, SOWAHA, SOX10, SOX5, SPACA1, SPACA3, SPAG5, SPATA2, SPATA20, SPATA2L, SPDEF, SPDYE4, SPIB, SPINK1, SPIRE2, SPNS2, SPNS3, SPOCD1, SPPL2A, SPRR1A, SPSB1, SPTBN2, SPTBN4, SPTBN5, SRP72, SRSF3, SSC5D, SSUH2, ST14, ST8SIA1, STAM2, STARD13, STC2, STK25, STK32B, STK32C, STK38L, STPG1, STRA8, STX11, STX8, STXBP3, SUGCT, SUSD1, SUSD2, SVEP1, SYCP1, SYDE1, SYNDIG1L, SYNE4, SYNGAP1, SYNGR3, SYNJ2, SYT17, SYT7, SYT8, TADA2B, TAFA2, TAFA5, TANC2, TAS1R3, TAT, TBC1D10A, TBC1D16, TBC1D22A, TBC1D24, TBC1D26, TBCD, TBL1XR1, TBL3, TBPL1, TBX21, TCERG1L, TCF23, TCF25, TCN2, TCP10L, TDRD5, TEAD3, TEC, TECTA, TELO2, TENM2, TENM4, TENT5B, TESK1, TEX2, TFAP2C, TFAP2D, TFAP4, TFCP2L1, TFF3, TFR2, TG, TGFB1, TGFBR3, TGM3, TGM6, THBS1, THBS2, THOP1, THSD4, THSD7B, TIFAB, TIGD6, TIMP2, TINCR, TJP3, TLR2, TLR9, TM9SF4, TMCO4, TMCO6, TMEM120A, TMEM131, TMEM132C, TMEM150B, TMEM184A, TMEM198, TMEM218, TMEM233, TMEM243, TMEM26, TMEM35A, TMEM38A, TMEM52, TMEM53, TMEM63B, TMEM63C, TMEM65, TMEM86B, TMEM88, TMEM92, TMPRSS9, TMTC2, TNF, TNFAIP2, TNFAIP3, TNFRSF19, TNFSF9, TNN, TNNI1, TNP2, TNR, TNRC18, TNS1, TNS3, TNS4, TNXB, TOGARAM2, TOLLIP, TOM1L1, TONSL, TOP1MT, TOPAZ1, TOR4A, TP53AIP1, TP53BP1, TP73, TPM3, TPM4, TPSG1, TRABD, TRAF7, TRAP1, TRAPPC12, TREML2, TRERF1, TREX2, TRIM11, TRIM15, TRIM26, TRIM27, TRIM40, TRIM46, TRIM59, TRIM62, TRIO, TRIOBP, TRIP12, TRPM5, TRPM8, TRPV3, TRRAP, TSBP1, TSC22D3, TSEN54, TSKU, TSLIG3A, TSNARE1, TSPAN1, TSPAN5, TSPEAR, TSSK2, TTBK1, TTC38, TTC39A, TTC7A, TTC9, TTLL2, TTYH3, TUB, TUBA3E, TUBA8, TUBB1, TUBGCP2, TWF2, TXLNB, UBE3C, UBLCP1, UBTD1, UCKL1, ULK3, ULK4, UNC119B, UNC13B, UNC5A, UNC5D, UNC79, UNK, UNKL, UQCC4, USP10, USP13, USP2, USP29, USP39, USP42, UST, UVSSA, VAC14, VANGL1, VANGL2, VIL1, VIT, VPS26B, VPS36, VPS37B, VPS52, VPS9D1, VRTN, VSIG2, VSNL1, VSX2, VTCN1, VWA3A, WBP2, WDR27, WDR37, WDR45B, WDR77, WDR86, WDR90, WDR97, WFIKKN2, WNT3A, WNT4, WNT5A, WNT9A, WRAP73, WSCD1, WWOX, XIRP1, XKR6, XPO4, XRN2, XTBD1, XXYLT1, YIPF2, ZAP70, ZBTB20, ZBTB34, ZBTB46, ZBTB47, ZBTB9, ZC3H13, ZC3H3, ZC3HAV1L, ZCCHC12, ZDHHC23, ZFHX4, ZFP36L2, ZFP37, ZFPM1, ZFTA, ZFYVE21, ZFYVE28, ZG16B, ZHX2, ZNF106, ZNF177, ZNF185, ZNF202, ZNF24, ZNF282, ZNF34, ZNF341, ZNF358, ZNF391, ZNF423, ZNF444, ZNF445, ZNF467, ZNF469, ZNF500, ZNF512B, ZNF527, ZNF558, ZNF574, ZNF578, ZNF598, ZNF618, ZNF665, ZNF704, ZNF71, ZNF710, ZNF727, ZNF770, ZNF783, ZNF787, ZNF790, ZNF878, ZNRF4, ZSCAN4, ZSWIM4, ZSWIM6, ZYG11A

Column: OBY-33-177-s001.xlsx-TableS5-Unnamed_3
Genes (278): ABCC8, ABCF2, ACTN3, ADAMTSL1, ADARB2, ADCY3, ADCY4, ADGRA2, ADGRD1, AHRR, AIRE, AKR1B15, ALDH1L1, AMOTL1, ANGPT4, ANKRD23, APBA1, APOC4, AQP6, ARAP1, ARL10, ARNT2, ATP10A, ATP6V1B1, ATP8B1, B4GALT7, BCL9, BCL9L, BPIFB2, BRSK2, C2CD4C, C3, C6orf15, C6orf47, C8orf74, CA6, CABP4, CACNA1E, CAMP, CARMIL3, CBS, CCDC102A, CCDC154, CCDC40, CCDC71, CCDC85C, CCDC93, CCL24, CD72, CDHR4, CEACAM16, CELF5, CELSR1, CELSR3, CHRM4, CLIC4, CMTM2, COL4A1, COL5A1, CPAP, CPLX1, CPN2, CPNE5, CRB2, CRTAC1, CSMD2, CTSF, CUX2, DAGLA, DAPK1, DCAF4L2, DIP2C, DISP2, DLL4, DNAH7, DNAJB6, DNAJB8, DPP10, DPRX, DSCAML1, EEFSEC, EEPD1, EIPR1, EPHB3, EPHB6, EPHX1, FAM163A, FAM219A, FAM3D, FAXC, FBXO41, FCGBP, FCHSD2, FGF18, FMN1, FOSL2, FSD1, FSTL4, FXYD4, GALNT15, GALNTL6, GAST, GCNT4, GIMAP1, GLI2, GML, GPC6, GPR37L1, GPR4, GPR61, GRAMD1B, GRAMD4, GRIK5, GUCA2B, HAPLN3, HCRTR1, HEXD, HIPK4, HLA-DPB1, IGFBP5, IGSF21, IL17REL, INPP5A, INSYN1, ITGA2B, ITGB3, ITIH3, JPH3, KATNIP, KCNJ12, KCNK4, KIF12, KIF7, KRABD5, KRT23, KRT34, KRT7, KRT71, KRT74, KRT76, LAG3, LARGE2, LHFPL3, LMF1, LOXL2, LPCAT1, LTBP2, LY6G5C, LY6G6C, MARCHF9, MC1R, MEGF6, MGMT, MMEL1, MMP28, MOGAT2, MTSS2, MUC5B, MYBPH, MYH6, MYL7, MYO15A, NAV1, NCKAP1L, NES, NGFR, NLRC3, NOS3, NOTCH1, NOTCH4, NPR1, NTRK1, NUP93, OBSCN, ODAD1, OR51D1, PANX3, PAPSS1, PARD3, PCNX2, PDCD1, PEBP4, PGCKA1, PHACTR1, PITPNM2, PKNOX2, PLPP4, PLXNA2, PLXNB2, PLXND1, PMF1, PREB, PRODH, PROKR2, PRRX2, PSCA, PTCRA, PTGIS, PTPRG, RAPGEFL1, RASA3, RASSF4, RBFOX3, RNASE13, RNF183, ROR2, RSAD1, RSPH9, RTN4RL1, SACS, SBK1, SCN4A, SDK2, SEMA3F, SESN2, SGIP1, SH3BP4, SH3RF3, SHANK2, SHISA6, SLC1A7, SLC6A17, SLC6A19, SLCO2A1, SLIT3, SMPD3, SMPDL3B, SNTG2, SNX29, SORCS2, SPACA3, SPIRE2, SPNS2, SPTBN5, SSC5D, SSUH2, STC2, STRA8, SYT8, TBC1D22A, TENM2, TFCP2L1, TFF3, TGFB1, THBS1, THOP1, TIMP2, TMCO4, TMEM184A, TNFRSF19, TNP2, TNXB, TOGARAM2, TOPAZ1, TRIM26, TRIO, TRPM5, TRPM8, TRPV3, TSNARE1, TSPAN1, TTC39A, TTLL2, TXLNB, UVSSA, VAC14, VANGL1, VIL1, VPS52, VRTN, VSIG2, WNT9A, XXYLT1, ZBTB46, ZFP37, ZFYVE28, ZNF282, ZNF704

Column: OBY-33-177-s001.xlsx-TableS5-Unnamed_11
Genes (558): AASS, ABCC3, ABCC8, ABCF2, ABLIM2, ABTB3, ACAN, ACTA1, ACTG1, ACTN3, ADAM33, ADAMTSL1, ADARB2, ADCY3, ADCY4, ADGRA1, ADGRA2, ADGRD1, ADGRG6, ADRA1B, ADRA2C, AGAP1, AGTPBP1, AHRR, AIRE, AKR1B15, ALDH1L1, ALDH3B1, ALPG, AMHR2, AMOTL1, AMOTL2, ANGPT4, ANK1, ANKRD2, ANKRD23, ANKRD66, ANTXR1, APBA1, APBA2, APCDD1, AQP6, ARAP1, ARB2A, ARFGEF3, ARHGEF1, ARL10, ARNT2, ASIC1, ASIC4, ATP10A, ATP6V1B1, ATP8B1, B4GALT7, BAMBI, BBS2, BCAM, BCL9L, BIN1, BPIFB2, BRMS1, BRSK2, C2, C2CD4C, C3, C6orf15, C6orf47, C8orf74, CA6, CAB39, CAB39L, CABP4, CACNA1A, CACNA1E, CACNA1H, CAMK2B, CAMP, CARMIL3, CASZ1, CBS, CCDC102A, CCDC154, CCDC188, CCDC40, CCDC71, CCDC85C, CCDC93, CCL24, CCND1, CCSER1, CD276, CD72, CDC7, CDHR4, CEACAM16, CECR2, CELF4, CELF5, CELSR1, CELSR3, CFAP46, CHRM4, CHSY1, CIMIP7, CLDN11, CLDN14, CLIC4, CMIP, CMTM2, CMTM5, CNTN4, COL11A2, COL4A1, COL5A1, COPS8, COQ8B, CPAP, CPLX1, CPN2, CPNE5, CPZ, CRB2, CRIPTO, CRTAC1, CRTC1, CSMD2, CSRP3, CTSA, CTSF, CTU2, CUX2, CYB561D1, CYP11B1, CYP26B1, D2HGDH, DAB2IP, DAGLA, DAPK1, DCAF4L2, DDR1, DENND2A, DIP2C, DISP2, DKK3, DLG4, DLGAP2, DLL4, DMTN, DNAH7, DNAJB6, DNAJB8, DNMT3L, DOCK6, DPP10, DPP4, DPRX, DSCAML1, DUOX1, DUSP1, DUSP28, EEFSEC, EEPD1, EGR3, EIPR1, ELAPOR2, ELN, ENTPD4, EPB42, EPHB2, EPHB3, EPHB6, EPHX1, EPPK1, ERC1, EVA1A, FAM163A, FAM219A, FAM228B, FAM3D, FAM53A, FAXC, FBRSL1, FBXO41, FCGBP, FCHSD2, FGF18, FGF3, FGFR2, FLT4, FMN1, FOSL2, FOXD2, FOXO3, FRMD1, FSD1, FSTL4, FUT3, FXYD4, FYB1, GABBR1, GALNT15, GALNTL6, GALR1, GCNT4, GFI1B, GIMAP1, GIPR, GLI2, GML, GPC6, GPIHBP1, GPR137, GPR37L1, GPR61, GPR78, GRAMD1B, GRAMD4, GRID1, GRIK4, GRIK5, GRIN2A, GUCA2B, GULP1, HAPLN3, HCRTR1, HEXD, HIPK4, HIVEP3, HLA-DPA1, HOMER2, HOMER3, HS3ST3B1, HS6ST1, IGFBP5, IGSF21, IL17REL, IL1R2, INAVA, INF2, INPP5A, INS, INSYN1, IQCE, IRX2, ITGA2B, ITGB3, ITIH3, ITIH4, JAKMIP1, JPH3, JUP, KALRN, KATNIP, KAZN, KCNC4, KCNJ12, KCNJ4, KCNK17, KCNMB2, KCNQ2, KCNQ4, KCP, KIF12, KIF26B, KIF2C, KIF7, KRABD5, KRT23, KRT26, KRT34, KRT7, KRT71, KRT74, KRT76, LAG3, LARGE2, LDB3, LHFPL3, LIMCH1, LMAN1L, LMF1, LMO1, LPCAT1, LRIG3, LRRC32, LRRC36, LRRC43, LSMEM1, LSP1, LTBP2, LY6G5C, LY6G6C, LYNX1, LZTS3, MAB21L4, MAD1L1, MAG, MAP1B, MARCHF9, MC1R, MCF2L, MED27, MEGF6, MEIS2, MGMT, MMEL1, MMP28, MOGAT2, MRPL55, MTSS2, MUC5B, MYBL1, MYBPH, MYEOV, MYH6, MYL7, MYO15A, NAA40, NAV1, NCKAP1L, NCR2, NDRG2, NDUFA12, NEDD9, NEK6, NES, NFATC1, NGFR, NLRC3, NOS3, NOTCH1, NOTCH4, NPR1, NRAP, NTRK1, NUP93, OBSCN, ODAD1, OGFOD3, OLIG2, OPA3, OR51D1, PACC1, PACS2, PANX3, PAPSS1, PARD3, PARD3B, PCDHGA8, PCNX2, PDCD1, PDCD6IP, PDE10A, PDE2A, PDE6B, PEBP4, PGCKA1, PGF, PHACTR1, PHF21B, PIK3R5, PITPNM1, PITPNM2, PKNOX2, PLA2G2A, PLCH2, PLCL2, PLEKHG4B, PLEKHG5, PLEKHH1, PLPP4, PLXNA2, PLXNB2, PLXND1, PMEPA1, PMF1, PMFBP1, POU3F1, PPARGC1B, PPFIA4, PRDM16, PREB, PRKAG2, PRKAR1B, PRMT3, PRODH, PROKR2, PROP1, PRR5, PRRX2, PSCA, PTCRA, PTGIS, PTPRG, PTPRN2, PTPRS, R3HDML, RAPGEFL1, RAPSN, RASA3, RASGRF1, RASSF4, RBFOX3, RBM33, REG3A, RET, RFT1, RMI2, RNF183, ROR2, RPS6KA2, RSAD1, RSPH9, RTN4RL1, RTP5, RUNX3, RYR1, SACS, SAMD4A, SBK1, SCARB1, SCGB1C1, SCN4A, SCN5A, SDK2, SEC13, SEMA3F, SEPTIN12, SEPTIN4, SERPINE1, SESN2, SGIP1, SH2D2A, SH2D4B, SH3BP4, SH3RF3, SHANK2, SHISA4, SHISA6, SHQ1, SHROOM3, SIRT3, SLC1A7, SLC22A7, SLC25A10, SLC39A5, SLC47A2, SLC4A3, SLC67A1, SLC6A17, SLC6A19, SLCO2A1, SLIT3, SMAD3, SMIM1, SMIM35, SMPD3, SMPDL3B, SND1, SNTG2, SNX29, SORCS2, SOX1, SPACA3, SPACA7, SPDYE4, SPIRE2, SPNS2, SPON2, SPTBN5, SRGAP3, SSC5D, SSUH2, STC2, STIM2, STRA8, SYNC, SYNPO, SYT17, SYT8, TACC2, TAP2, TAS1R1, TBC1D22A, TBXA2R, TCF7L2, TENM2, TEX19, TFCP2L1, TFF3, TGFB1, THBS1, THOP1, TIMP2, TM2D3, TMCO4, TMEM184A, TMEM250, TMEM45A, TMPRSS4, TMTC1, TNFRSF19, TNXB, TOGARAM2, TOPAZ1, TP73, TRABD2B, TRH, TRIM10, TRIM17, TRIM26, TRIM3, TRIO, TRPM5, TRPM8, TRPV3, TSNARE1, TSPAN1, TSPAN2, TTC39A, TTLL2, TUBB3, TXLNB, UBL7, UMODL1, UNCX, UROC1, UVSSA, VAC14, VANGL1, VARS2, VASH2, VIL1, VPS52, VRTN, VSIG2, VWC2, WFDC1, WNT9A, XXYLT1, ZBTB46, ZDHHC14, ZDHHC7, ZFHX2, ZFHX3, ZFP37, ZFTRAF1, ZFYVE28, ZMIZ1, ZNF219, ZNF282, ZNF365, ZNF462, ZNF469, ZNF623, ZNF704, ZSCAN10, ZSCAN29

Column: OBY-33-177-s001.xlsx-TableS7-Unnamed_4
Genes (14): ATAD3C, C20orf204, COL4A1, DDR1, EPHX1, EVI5L, HSPBP1, LILRB1, MCRIP2, NTRK1, PRKAG2, SLC44A4, TP73, WFIKKN2
